Paper: PMC8467819
Gene lists read by software from the paper's tables and supplementary files (Rummagene). Names were converted to human gene symbols, whatever the organism studied; row order is not kept.

Column: ijms-22-09895.nxml--Gene
Caption: Tech Co., Ltd., Beijing, China. The primers used for above experiments are listed in **Table 1**  Primers sequenceCVA2-VP1ESM1VEGFICAM-1vWFTHBDETGMP140CD62EZO-1OccludinClaudin-5Mouse β-actin
Genes (7): ESM1, ICAM1, SELE, SELP, THBD, TJP1, VEGFA
